Paper: PMC8990939
Gene lists read by software from the paper's tables and supplementary files (Rummagene). Names were converted to human gene symbols, whatever the organism studied; row order is not kept.

Column: 18_2022_Article_4243.nxml--GENES
Caption: Reagent (Thermo Fisher Scientific), from PaCa-44 cells cultured under all the different culture conditions. **1**  Sequences of primers used for qPCR analysisCDH1ZEB1EpCAMCASP 3CASP 8CASP 9BADTRAILBAXN-CDHOCT4NANOGSOX218SGAPDH
Genes (9): ZEB1, TNFSF10, POU5F1, SOX2, CDH1, NANOG, BAD, BAX, GAPDH
